Paper: PMC8465953
Source: Rummagene, which extracts columns of genes from supplementary tables. Genes are given as human symbols even where the study used another organism, and not in the table's order.

Column: pathogens-10-01155.nxml--Gene_Symbol
Caption: We identified 17 shared human proteins in HEK293T and Calu-3 cells (**Table 1**)  Overlapping SARS-CoV-2 N protein interactors in HEK293T and Calu-3 cell linesBOP1C1orf35POLR1GG3BP1G3BP2MRPL22MRPL9NHP2NOP10NOP16POLRMTRRP15SSR4TRIM25PYM1ZC3HAV1ZNF346
Genes (17): C1orf35, BOP1, NHP2, ZC3HAV1, TRIM25, POLR1G, POLRMT, MRPL22, G3BP2, SSR4, RRP15, ZNF346, PYM1, NOP10, MRPL9, G3BP1, NOP16
